Paper: PMC10671144
Gene lists read by software from the paper's tables and supplementary files (Rummagene). Names were converted to human gene symbols, whatever the organism studied; row order is not kept.

Column: genes-14-02073.nxml--Location
Caption: in the regulation of the EMT by the growth factors pathway are listed in **Table 2**  Molecules involved in the EMT by the growth factors pathway (Ingenuity Pathway Analysis)MIR155MMP2MTORMETPAR6
Genes (29): CDH2 ETS1 GRB2 EGFR ID2 MMP1 DOCK10 MAP3K1 EGR1 IL6 GAB1 FOS MEST GSK3B ERBB2 IL6R MAPK1 GSC HSF1 MAP2K7 FRS2 ESRP2 CLDN3 MAP3K7 FOXC2 FOXO1 HMGA2 CDC42 HGF

Column: genes-14-02073.nxml--Symbol
Caption: in the regulation of the EMT by the growth factors pathway are listed in **Table 2**  Molecules involved in the EMT by the growth factors pathway (Ingenuity Pathway Analysis)MIR155MMP2MTORMETPAR6
Genes (28): SNAI2 ZEB1 ZHX2 TCF3 STAT3 NFKB1 TGFBR2 TGFB2 AKT1 TAB1 MMP9 OCLN TGFBR1 SMURF1 ZEB2 PDGFRA VIM EGF TWIST1 RHOA PTPN11 SMAD4 SHC1 JUN CDH1 XYLT2 RAC1 SNAI1
